Gene lists read by software from the paper's tables and supplementary files (Rummagene). Names were converted to human gene symbols, whatever the organism studied; row order is not kept.

Genes (6): FH VHL PTEN BAP1 MET FLCN
Column: medsci-12-00012.nxml-Table_1-Gene; medsci-12-00012.nxml-Table_2-Gene

Paper: PMC10885096
